Gene lists read by software from the paper's tables and supplementary files (Rummagene). Names were converted to human gene symbols, whatever the organism studied; row order is not kept.

Genes (350): AAK1 ABCD3 ABCE1 ABHD14A ACAA2 ACAD8 ACADVL ACAT2 ACOT13 ACOT2 ACOT9 ACSL1 ACTN4 ADK AHCYL2 AIMP1 AK2 ALCAM ALDH16A1 ALDH3A2 ALDH5A1 ALDH7A1 ALDOB ANK3 AP1S1 APEH APEX1 APMAP ARCN1 ARFGAP2 ARFGAP3 ARFIP1 ARMC1 ARPC1A ARPC5 ASL ASPSCR1 ATP13A1 ATP1A1 ATP1B1 ATP2B1 ATP5ME ATP5PB ATP6V1A ATP6V1B2 ATP6V1E1 BAIAP2L1 BCL2L13 BSG CAB39 CALR CARS2 CAT CBR3 CBS CCDC47 CD2AP CD36 CDH1 CDK5RAP3 CENPV CHDH CKAP4 CLASP1 CLINT1 CLPTM1 CMAS CMPK1 CNN3 COASY COL18A1 COPA COPB1 COPB2 COPG1 COPS8 CORO7 CPT2 CR1L CSNK2A2 CSTB CTNNA1 CTNND1 CTSD DBNL DDOST DDX1 DGLUCY DHRS4 DLG1 DLST DNAJC3 DNAJC5 DTNA DYNC1LI1 ECHS1 ECI1 EHHADH EIF2B4 EIF3D EIF3F EIF4G1 EIF5 ELAPOR1 EMC1 ENDOG EPB41 EPB41L1 EPS8L2 ERGIC1 ERMP1 ETFA ETFB EZR F11R FAH FCHO2 FKBP2 FTL GALM GALT GANAB GATD3 GCDH GFM1 GFUS GLTP GLUD1 GMPR GNA11 GPX1 GRHPR GSPT1 GSTK1 GSTZ1 HADH HADHA HADHB HDLBP HIBCH HINT1 HIP1R HM13 HMGCL HMGN3 HMOX2 HNRNPH2 HNRNPUL2 HSD17B10 HSP90B1 HSPA5 HSPA9 HSPD1 HYOU1 IDH3A IDH3B IMMT IMPA1 IQGAP2 ITGA3 ITGA6 IVD KIF13B KMT2C KRT18 KRT7 KTN1 KYAT3 LAD1 LETM1 LIMA1 LIN7C LLGL2 LMAN1 LONP1 LPL LRBA LRPPRC LRRC59 LSR MACF1 MAL2 MAP6 MAP7 MAPKAPK2 MARS1 MATR3 MDH2 MFAP4 MFF MIA2 MIA3 MICOS10 MICOS13 MINK1 MMUT MOB4 MOCS3 MPP1 MPP7 MRPL14 MRPL17 MRPL41 MRPL45 MRPL51 MRPS12 MRPS22 MRPS27 MRPS30 MRPS34 MRPS35 MTCH2 MTDH MTHFD1 MTX1 MUC1 MUC6 MYO1D MYO6 NARS1 NAXD NAXE NDRG1 NDRG2 NIPSNAP2 NME2 NT5C2 NUMA1 OAT OGDH OPA1 OSBP P4HB PABPC1 PACSIN2 PACSIN3 PARK7 PCCA PDHA1 PDIA6 PDLIM5 PDXDC1 PFKL PGAM1 PGC PGRMC2 PHB1 PHB2 PHYH PITRM1 PLCB4 PLS3 PLVAP PNKD PPIB PPP5C PRDX2 PRDX3 PRDX5 PRDX6 PREB PSMC4 PTGR2 PTGR3 PTPA QDPR RAB11A RABAC1 RAI14 RANBP2 RPL21 RPL32 RPL36 RPL9 RPLP2 RPN1 RPN2 RPS28 RPS6KA1 RRBP1 SCLY SCP2 SCRIB SEC11A SEC11C SEC16A SEC22B SEC23B SEC23IP SEC24C SEC31A SEC61B SEC62 SFXN3 SH2D4A SLC12A2 SLC25A11 SLC9A1 SLK SMARCAL1 SNAP23 SNX2 SNX6 SOD2 SON SPAG9 SPCS1 SPCS2 SRP68 SRP72 SRRT STARD10 STK24 STT3A STT3B STX5 SUCLA2 TFAM TFG THRAP3 TIMM50 TJP1 TM9SF2 TMED9 TMEM214 TMX2 TNS3 TOMM70 TPP2 TRABD TRIOBP TSFM TSLIG3A TST TUBA4A TUFM UAP1 UBAP2L UGGT1 UQCR10 USO1 UTRN VAMP8 VARS1 VDAC1 VDAC2 VDAC3 VSIG2 YARS1 ZW10
Column: msystems.01098-23-s0010.xlsx-Supplementary_Table_10-Unnamed_1

Genes (117): ACAD10 ACADL ACADM ACADS ACADSB ACAT1 ACO2 ACP6 ACSS1 ADHFE1 AIFM1 AK3 ALDH4A1 ALDH6A1 APOO APOOL ATP4A ATP4B ATP5F1A ATP5F1B ATP5F1C ATP5MG ATP5PD ATP5PO AUH BCAT2 BCKDHA CHCHD3 CISD1 CKMT2 CLIC6 COA3 COBLL1 COX4I1 COX6A1 COX6B1 COX6C COX7A2L COXFA4 CRAT CS CYC1 CYCS D2HGDH DBN1 DBT DECR1 DLAT DLD ECHDC2 ECI2 ETFDH FABP3 FAM162A GLUL GOT1 GOT2 HIBADH HINT2 IDH2 KCNE2 KGD4 LDHB LDHD MARS2 MDH1 MPC2 MT-ATP8 MT-CO2 NDUFA10 NDUFA12 NDUFA13 NDUFA2 NDUFA3 NDUFA6 NDUFA7 NDUFA8 NDUFAF4 NDUFB10 NDUFB3 NDUFB5 NDUFB6 NDUFB7 NDUFB8 NDUFB9 NDUFC2 NDUFS1 NDUFS3 NDUFS4 NDUFS5 NDUFS7 NDUFV1 NDUFV3 NNT OXCT1 PCCB PDHB PDIA2 PPIF RAB11FIP1 RPL24 SDHA SDHB SLC25A3 SLC25A4 SLC25A5 SLC4A2 SMIM20 STX12 SUCLG1 SUCLG2 TXNRD2 UQCRB UQCRC1 UQCRC2 UQCRFS1 UQCRQ
Column: msystems.01098-23-s0010.xlsx-Supplementary_Table_10-Unnamed_2

Paper: PMC10805037
